Paper: PMC7600188
Gene lists read by software from the paper's tables and supplementary files (Rummagene). Names were converted to human gene symbols, whatever the organism studied; row order is not kept.

Column: brainsci-10-00692.nxml--Gene
Caption: factor kappa B subunit 2 (NFKB2), histone deacetylase 4 (HDAC4), etc. (Figure 2 and **Table 5**)  Lists of genes involved in the PPI networkOXTRMTHFRRELNDRD3MNTOPCMLPCERBB4OR2M4BCAS1CYP24A1TMEM132BKRR1HAT1SGSM2EXT1OR2T33TAF1CHDAC4MEGF10NFKB2BNC2NMBHPS6ELOVL3PITX3NAALADL2MACROD2CUEDC2FBXL15EXOC4NOLC1PPRC1SEC11A
Genes (34): BCAS1, BNC2, CUEDC2, CYP24A1, DRD3, ELOVL3, ERBB4, EXOC4, EXT1, FBXL15, HAT1, HDAC4, HPS6, KRR1, MACROD2, MEGF10, MNT, MTHFR, NAALADL2, NFKB2, NMB, NOLC1, OPCML, OR2M4, OR2T33, OXTR, PC, PITX3, PPRC1, RELN, SEC11A, SGSM2, TAF1C, TMEM132B

Column: brainsci-10-00692.nxml--Gene_s
Genes (21): ERBB4, EXOC4, FSTL4, GLIS1, GPD2, GSG1L, HAT1, KRR1, MACROD2, MNT, MYH11, OPCML, OR2M3, OR2M4, PC, POU5F2, PRAMEF12, RPH3AL, STYK1, SYNE2, TMEM132B
